Paper: PMC10777532
Source: Rummagene, which extracts columns of genes from supplementary tables. Genes are given as human symbols even where the study used another organism, and not in the table's order.

Column: 13073_2023_1255_MOESM1_ESM.xls-3_Hyprcoloc_results-gene
Caption: The study design and methods of the UK Biobank (UKB) have been reported previously [**1**]  Additional file 1: Table S1. Cohort descriptives and measurements. Table S2. List of GWAS summary statistics used and features of the studies. Table S3. Results of Hyprcoloc colocalization. Table S4. Results of SuSiE colocalization. Table S5. SNP correlation matrix used to construct network. Table S6. Variant-trait z-scores for clusters. Table S7. SNPs used to construct PGIs. Table S8. Associations between PGIs and metabolic outcomes. Table S9. Associations between PGIs and metabolic outcomes controlling for medication usage. Table S10. Associations of individuals in top and bottom deciles to metabolic outcomes. Table S11. Results of Mendelian randomization between BMI/VAT and clusters. Table S12. Results of Steiger z test. Table S13. Associations of PGIs in GENR pediatric cohort. Table S14. Associations of PGIs and clinical outcomes. Table S15. Associations of PGIs and clinical outcomes adjusting for medication. Table S16. Associations between PGIs and metabolic outcomes for clusters with fewer than 4 variants. Table S17. Associations between PGIs and metabolic outcomes for Kim et al. clusters
Genes (70): ABCB10, ABO, ADAMTS9, ADCY5, AKAP6, AOC1, BEND3, CDKAL1, CELF1, CENPW, CLEC14A, CMIP, CRHR2, CRY2, DMGDH, DSTYK, EBF1, FAM234A, GCKR, GLP2R, GNPDA2, GRP, HMG20A, HMGB1, HTT, INSR, IRS1, ITPR2, JAZF1, KL, LINGO2, LPL, LPP, LRFN2, MACF1, MAP2K5, MAP2K7, MAP3K11, MARK3, MLX, NFAT5, NOTCH2, NRXN3, ONECUT1, PABPC4L, PATJ, PDE3B, PDGFC, PEPD, PIK3R1, PLEKHA1, PNPLA3, POC5, PTEN, PURG, QKI, RBMS1, SEC16B, SLC12A8, SLC22A3, SLC2A2, SLCO6A1, SMARCAD1, TSC22D2, TTLL6, WDR72, WSCD2, XKR6, ZBED3, ZC3H4

Column: 13073_2023_1255_MOESM1_ESM.xls-4_SuSiE_results-gene
Genes (60): ANK1, ANKRD55, ARL15, ATP1B2, BCAR1, BNIPL, BOP1, BPTF, CCND1, CCND2, CEP68, DGKB, EYA2, FAM13A, FBXL13, FTO, GCK, GIPR, GLI2, GLIS3, GPSM1, HMGA1, HMGA2, HNF1A, HNF4A, IGF2BP2, IGF2BP3, IRS2, JADE2, KCNJ11, KCNQ1, KIF9, KLF14, LYPLAL1, MBNL1, MC4R, MTNR1B, PAM, PCDH17, PCGF3, PPARG, PROX1, PTPRS, RELN, RREB1, SLC30A8, TCF7L2, TFAP2B, THADA, TLCD3B, TM6SF2, TMCC1, TMEM18, TP53INP1, UHRF1, USP46, VEGFA, WFS1, ZNF664, ZZEF1

Column: 13073_2023_1255_MOESM1_ESM.xls-7_Clustered_SNPs-gene
Genes (104): ABCB10, ABO, ADAMTS9, ADCY5, AKAP6, ANK1, ANKRD55, AOC1, ARL15, ATP1B2, BEND3, BNIPL, BPTF, CCND2, CDKAL1, CELF1, CEP68, CLEC14A, CMIP, CRHR2, CRY2, DGKB, DMGDH, DSTYK, EBF1, EYA2, FAM13A, FTO, GCK, GCKR, GIPR, GLI2, GLIS3, GLP2R, GNPDA2, GPSM1, GRP, HMG20A, HMGA1, HMGA2, HMGB1, HNF1A, HNF4A, HTT, IGF2BP2, INSR, IRS1, ITPR2, JAZF1, KCNJ11, KIF9, KL, KLF14, LINGO2, LPP, LRFN2, LYPLAL1, MACF1, MAP2K5, MAP2K7, MAP3K11, MARK3, MC4R, MLX, MTNR1B, NFAT5, NOTCH2, NRXN3, PABPC4L, PATJ, PCDH17, PDGFC, PEPD, PIK3R1, PNPLA3, POC5, PPARG, PROX1, PTEN, PURG, QKI, RELN, RREB1, SEC16B, SLC22A3, SLC2A2, SLC30A8, SMARCAD1, TCF7L2, TFAP2B, THADA, TLCD3B, TM6SF2, TMEM18, TP53INP1, TSC22D2, USP46, VEGFA, WSCD2, XKR6, ZBED3, ZC3H4, ZNF664, ZZEF1
